Paper: PMC9655582
Source: Rummagene, which extracts columns of genes from supplementary tables. Genes are given as human symbols even where the study used another organism, and not in the table's order.

Column: cancers-14-05364.nxml--Gene_Symbol
Caption: (Figure 2A,B). The detailed information and coefficients of these 45 genes were shown in **Table 1**  Information of genes in the 45-gene signatureCSSMARCE1IGSF9BSYTL4CEMIPEMC2FHL2RAMP3CISD1PAICSTTI2FIBCD1ZCCHC9VAV3LIMD2TANKPAK6ETFAPRDM16ADAM15NFKBIZDDAH1CC2D1BSH2B2ACYP2ENDOVKBTBD11AL162595.1PCED1BLYSMD4TRMT2BSLC6A9NOS1APLINC01291PSMB10RPL12P38ZNF888AL391845.1LINC02585LINC01431AC099520.2CEP95MIR4713HGRBM15BAC061992.2
Genes (36): PSMB10, LYSMD4, SLC6A9, ADAM15, PRDM16, SMARCE1, CEP95, PAK6, CC2D1B, ZCCHC9, TANK, NFKBIZ, TTI2, RAMP3, ENDOV, SH2B2, FIBCD1, EMC2, ETFA, SYTL4, ACYP2, CISD1, CEMIP, PCED1B, VAV3, IGSF9B, NOS1AP, LIMD2, CS, RBM15B, PAICS, KBTBD11, TRMT2B, FHL2, ZNF888, DDAH1
